Gene lists read by software from the paper's tables and supplementary files (Rummagene). Names were converted to human gene symbols, whatever the organism studied; row order is not kept.

Genes (692): AAK1 AATF ABCB1 ABCB5 ABCB9 ABCD3 ABLIM1 ACAD9 ACAT1 ACLY ACOT12 ACTL6A ACTR3B ACYP1 ADAM17 ADAM21 ADAM29 ADAMTS3 ADARB2 ADAT1 ADCY7 ADCYAP1R1 ADIPOR1 ADSL ADSS2 AFG3L2 AGBL2 AHCY AIF1L AIRE AKIP1 AKT1 AKT2 ALPG ALYREF AMDHD2 AMELX ANKRD17 ANTXR2 ARL9 ARSF ASNS ATF4 ATP1A3 ATP2A2 ATP2C1 ATP2C2 ATP5F1A ATP5MC3 ATP6V0E1 ATP6V1B1 ATP6V1D AXL AZIN1 BACE2 BAZ2B BCL2L1 BCORL1 BCS1L BHLHE22 BIRC5 BMP7 BMPR2 BPTF BRCA1 BRCA2 BRD4 BRSK1 BUB1 C6orf118 C8G CABP4 CAD CAMK1D CAPN11 CAPN2 CAPN5 CARD9 CBLB CCL7 CCND1 CCND3 CCNF CCT5 CD109 CD163 CD207 CD320 CD79A CDC7 CDCA8 CDH5 CDH6 CDK13 CDK9 CDKL4 CDX4 CEBPA CELA1 CENPA CERS1 CFAP20 CGB1 CGB2 CGB5 CGB7 CGB8 CHFR CHN1 CHRM4 CHRNG CIB2 CLASP2 CNDP1 CNGB1 CNGB3 CNNM1 COG2 COL14A1 COL5A2 COPZ1 COQ3 COTL1 COX4I1 COX6B1 COX7C COXFA4L2 CPA4 CPA6 CPE CPQ CPSF3 CPT1B CRMP1 CRP CSNK1A1 CSNK1G3 CTAGE1 CTNNBL1 CUL9 CYB561 CYC1 CYP24A1 CYP2A6 CYP51A1 DARS1 DDHD2 DDX3X DDX4 DGCR2 DHTKD1 DHX9 DLK2 DLX1 DMRT1 DNAI7 DNAJC10 DNAJC16 DNAJC8 DNM1L DPEP2 DRC8 DUS1L DYNC1H1 DYNLL1 EBAG9 ECEL1 EDA EDAR EFNB2 EFTUD2 EHMT1 EIF2AK1 EIF2AK3 EIF2B2 EIF2B3 EIF2S2 EIF3F EIF3H EIF3I EIF4A1 EIF4E EIF4G1 EIF5A EIF5AL1 ELAC1 ELAVL2 ELMO2 EML2 ENPP6 EOMES EPHA4 ERBIN ERCC8 ERH ERP29 ESPL1 ETFDH ETV7 FAF2 FAHD1 FBN2 FBXL2 FBXO5 FCER1A FCGR2A FER FOSB FOXA1 FOXO3 FOXO3B FOXS1 FSD2 FXYD2 FZD3 FZD8 GABRA3 GALE GAPDHS GATAD2A GBX1 GLT8D1 GMPS GNA13 GNAQ GOLGA4 GOT2 GPBAR1 GPR146 GPR160 GPR183 GRAP GRHL2 GRIK3 GRK7 GSTP1 GTF2IRD1 GTF3C1 GYS2 H2AC12 H2AC13 H2AX H2BC14 H2BW2 H4C14 H4C15 HCAR1 HCN1 HDAC7 HEMK1 HLX HMSD HNRNPC HOXD13 HPCA HRG HS6ST3 HSD17B10 HSD17B2 HSPA4 HSPA8 HSPA9 HUWE1 ICAM5 ID4 IDE IFI30 IFT54 IFT57 IL10RB IL16 IL17A IL18R1 IL31RA IL4R IMPACT INHBA INHBB INTS6 IRAG2 ITGA6 ITGB3BP KAT2A KCNJ8 KCNJ9 KCTD10 KCTD3 KCTD6 KDM1A KDM4A KDM5D KIF20A KIR3DL2 KLHL4 KLRB1 KLRC3 KMT2C KNDC1 LALBA LAMA2 LANCL2 LARS1 LCK LDHB LEFTY1 LEFTY2 LEP LHB LIG3 LIG4 LILRA4 LIMK2 LIPM LPP LRP6 LRPPRC LSAMP LSM1 LYRM7 MAGED1 MAP2K1 MAP3K12 MAPK1 MAPK13 MAPRE2 MARF1 MATN3 MAX MBOAT7 MCM5 MCTS1 MDC1 MDH1 MDH2 MED14 MED16 MED20 MED29 MEF2A MET METTL14 MFN1 MICAL3 MLH1 MMP13 MMP27 MNAT1 MOB4 MORC1 MPL MRPL12 MRPL37 MSANTD2 MSH2 MTHFD1 MTM1 MTOR MUC7 MYBL1 MYC MYF6 MYLK3 NAT8 NAV3 NCAN NCBP3 NCOR1 NDOR1 NDUFA10 NDUFA9 NDUFB6 NDUFS1 NDUFS7 NDUFV1 NEB NGF NHERF2 NINJ2 NOTCH3 NPHP4 NPTXR NRBP1 NSMCE1 NTRK3 NUB1 NUCKS1 NUP160 NUP214 NUP58 NUP93 NUP98 NUTF2 NXF1 OGDH OGFR OIT3 OR1B1 OR2B2 OR56B1 OXSR1 P2RY11 P3H1 PA2G4 PABPC1 PARP6 PCCA PCDHA10 PCDHA13 PCDHA4 PCDHAC1 PCDHGA11 PCDHGC3 PCSK4 PDE7B PDHA1 PDK2 PDPK1 PEBP4 PFAS PFDN1 PFN1 PHACTR1 PHLPP2 PHOX2A PIK3CA PKD2 PKN1 PLA2G2A PLAGL1 PLCZ1 PLPP4 PM20D2 PNPLA1 PNPT1 POLA2 POLDIP3 POLL POLN POLR2A POLR2C POLR2F POLR2J POLR2J2 POLR2J3 POP7 POR POU4F3 POU5F1 POU5F1B PPP1R15B PPP1R9A PPP2R2D PRCC PRDM16 PRDM5 PRDX3 PRKCZ PRPF31 PSAT1 PSKH1 PSMA3 PSMB2 PSMB5 PSMC1 PSMC3 PSMD1 PTGR1 PZP RAB10 RAB22A RAB28 RAB31 RAB35 RAB36 RAB5B RABIF RABL2A RABL2B RALGAPA1 RAP1B RARS2 RASA1 RB1CC1 RBBP4 RBM15 RBM5 RBMS1 RBP4 REEP6 RETSAT RFC1 RGR RGS16 RGS9 RGSL1 RHBDD2 RHBDL1 RHEB RHPN2 RING1 RMC1 RNASE8 RNF138 RNF145 RNF183 RNF212 RNF34 RNMT ROBO3 RPE RPL31 RPL34 RPS13 RPS27A RPS4X RPS9 RRAGA RREB1 RRN3 S100A4 S100B S1PR3 SAP30L SARDH SCARF1 SCN11A SCUBE3 SEC23A SEMA6D SEPHS1 SERPINA1 SERPINA6 SF3A1 SFPQ SFTPB SFXN1 SIAE SIAH3 SLC10A6 SLC13A3 SLC16A14 SLC16A9 SLC25A12 SLC2A9 SLC30A7 SLC35D4 SLC4A5 SLC4A7 SLC6A18 SLC6A4 SLC9A1 SLCO1B1 SMAD9 SMARCA5 SMC2 SMG1 SMPD1 SNAPC4 SNRNP70 SNRPB2 SNTB2 SORBS1 SORCS3 SOX18 SP3 SP4 SPCS2 SPDEF SPEN SPHK1 SPINK1 SRD5A1 SRGAP2 SRGAP3 SRP9 SRPRB SRRM1 SRRM2 SRSF2 SSH3 SSRP1 SSTR1 SSTR2 SSTR3 ST7 STAT5A STK35 STRADA STRN SUGT1 SULT4A1 SUPV3L1 SUZ12 SYNJ2 TADA3 TAF4 TAS2R42 TBP TBX5 TCF20 TEAD2 TEAD3 TFAP2A TFAP2C TFCP2L1 TGFBR1 THADA THOC3 THOC7 TIPE2 TIRAP TLR4 TLR5 TLX1 TNFRSF8 TOP2A TP53RK TPCN2 TRAF3 TREML2 TRHR TRIM13 TRIML1 TRIP6 TRIR TRPS1 TRRAP TRUB2 TSC1 TSHZ1 TSKU TSLP TSPOAP1 TSTD2 TUBA3D TUBA3E TUBG1 TULP3 TVP23A TWIST2 TXNDC8 UBE2D2 UBE2L3 UBTF UCN UGT2A1 ULBP1 UMODL1 UNC5C UQCRC1 UQCRQ USP17L2 USP17L5 USP17L8 VTA1 WBP11 WDR33 WEE1 WNK1 WNT1 WNT5A XAB2 YBX1 ZBTB22 ZFX ZIK1 ZKSCAN1 ZMYND11 ZNF16 ZNF182 ZNF20 ZNF22 ZNF222 ZNF236 ZNF254 ZNF3 ZNF322 ZNF473 ZNF48 ZNF556 ZNF569 ZNF57 ZNF576 ZNF595 ZNF621 ZNF684 ZNF7 ZNF711 ZNF766 ZNF780B ZNF91 ZNF92
Column: pcbi.1004827.s019.xlsx-3BM_LIST-GENES
Caption: Statistics associated with EGFR, ERBB3, and CDKN1B mRNA expression, and PIK3CA mutation-based stratification of shRNA knockdown data from Project Achilles.(XLSX)  Click here for additional data file

Genes (6): AKT1 CDKN1B EGFR ERBB2 ERBB3 ERBB4
Column: pcbi.1004827.s014.docx-1-Target
Caption: **S3 Table**  A) Capture antibodies used in Luminex assays. B) Detection antibodies used in Luminex assays.(DOCX)  Click here for additional data file

Paper: PMC4818107
